Gene lists read by software from the paper's tables and supplementary files (Rummagene). Names were converted to human gene symbols, whatever the organism studied; row order is not kept.

Genes (2462): VGLL3, ASPH, PNMA8A, POPDC2, GATA3, NFYB, C16orf54, IQGAP2, SSPN, SSTR2, FARP1, GBP2, CNN2, CCNG1, TIPARP, FAM162B, GSN, CNTN1, POLB, PRR16, SV2A, MYOF, ZNF616, USP6NL, CD34, ANXA2, PHF12, ELAPOR1, CYBRD1, ISCU, NCALD, C16orf89, ZNF25, CYS1, ZMPSTE24, PCTP, FRMPD3, CANX, ABCG2, RPL7A, EVC2, RPL29, STAT5A, PALS2, KIAA1958, CPD, TMEM116, LARP1B, SFXN3, POU5F1B, SLC47A1, TRIM33, DNAJB4, FOCAD, RGS9, ASAP1, ZNF615, BLVRB, DENND11, DMD, CDH1, TMLHE, KNSTRN, SEZ6L2, HTRA1, PLCL1, MYO10, DARS2, SCARA3, PGAM1, HNRNPF, NHS, RPS4Y1, ANO5, COXFA4L3, BOC, ATOSA, FAM221A, FHL1, PLN, DGKG, FZD8, MYH11, RARRES2, FAXDC2, LARS1, STRN, LUM, GGA2, ELF4, SLC25A13, RPL22L1, GOLPH3, CD99L2, PNMA1, RPL39, HSPA9, POLR2H, COQ4, CLIP2, DPYSL3, SLC35E2B, JAK1, NME1, CHRDL1, MYO5C, MED12L, PAQR6, NFIL3, LMBR1, PHAF1, DAB2IP, SLC22A17, HIC1, PSIP1, PSD3, CAMK2G, SLC16A2, CXCL12, GALNT6, PPP1R1A, RAB34, STARD8, FRMD6, FGFR4, BACE1, ADD3, DNAJB5, PDE3B, LRRC8B, CCN5, GPSM1, COX5A, SPSB1, DCUN1D4, ASXL3, ACOT11, SEC61A1, STAC3, G0S2, TRPC1, LMNA, TRIM36, S1PR1, WDR3, MCC, ZCCHC24, ADGRV1, EPB41L3, KRT5, NPR2, HYOU1, WFS1, AFMID, TOR1B, PIEZO1, MAPRE2, UAP1, EML6, METTL3, GUF1, CHD9, TSPAN4, ABR, MCUR1, GNB2, PLPP1, PALLD, TPM2, DTX4, DPYSL2, MAZ, GNAL, CNR1, TMEM144, CYB5R2, CELF2, ICA1L, TAF1D, ADRB1, EXOSC5, CCDC138, IER5, MPP2, IARS1, GABRE, RAB25, MAP2K6, NECTIN3, NES, PEG10, ASPN, NWD1, EIF4EBP2, GSTM4, CTTNBP2, ECHS1, AXL, MTHFD2L, ZNF875, PLA2G2A, MEX3A, HID1, NEK7, USF3, SPEG, SIM2, TCF19, RTTN, IL6ST, RPRM, CREB3L1, HIPK2, CACHD1, MEIS2, CACNA1D, EVA1C, GBP1, RPS8, COL2A1, GJB2, GJC1, MRGPRF, KIFC3, AHDC1, FIZ1, MCAM, GPRASP1, SMAD7, RAD23B, SP100, ARF6, DUOXA1, CMPK1, NEIL1, RGN, ZNF253, AVL9, FOXP1, NUDT9, CTSO, KDM4B, SLC24A3, FMOD, KLK4, ITGA9, PMEPA1, GPX8, NUP210, XBP1, MTARC1, HNRNPA1, PAPPA, VSTM2L, SHE, GNPNAT1, STAT5B, PARM1, RPL13A, KDM7A, SYT9, RASGRF2, IRX4, CLCN3, LPCAT3, CCBE1, STOX2, B4GALT6, SLC25A37, SERPINF1, GPX7, P3H3, MFN2, C7, PAGE4, TEX2, CIAO2A, LGALS3BP, GPD1L, ESRRG, CPPED1, VILL, PDIA6, CDH23, NKX3-1, EIF2AK3, QSOX1, SCARB2, FBLN5, KLHL42, DOK4, LRRN3, TNS4, COLGALT2, ADCY9, RPL37, RTL5, RBBP7, EPAS1, FBXO27, TAMALIN, SNX21, CYP4B1, NELL2, OLFML2A, ANKDD1A, CSRP2, NPTN, TGFBR3, PKN1, HFE, ANKEF1, TFE3, HECTD2, GCC2, PLAG1, NONO, EFEMP2, SLC8A1, ZNF550, ARHGEF26, TMEM135, CCT5, VIT, UCK2, DAB1, CNNM3, PEA15, WDR1, MXRA7, RARA, TM9SF3, CD2AP, NEURL1B, DGLUCY, ALCAM, EZH2, GPKOW, ADAT2, METTL9, DKK3, CCSER2, PLCL2, TTC6, BTF3L4, ACTC1, MSN, VPS54, TCF21, CYB5R3, FLRT3, DNAJC15, MYOM1, PNKP, IFI44L, SYT17, GFPT2, CX3CL1, MAP1LC3B, RAB11FIP4, TCF7L1, MBNL2, PGAP6, ACP1, HSPB7, EPCAM, KCNJ11, HOXA13, CLDN8, RHOJ, PPA1, PAICS, GCNT4, RAB30, KLHL14, NBPF1, DCTN3, RFLNB, MEX3D, RPSA, RUNX1T1, CXCL13, PTPN3, ZNF562, CES2, ADIPOR1, DTNA, ANXA5, PDIA5, WWTR1, KCNB1, TOMM20, DUS1L, TRIM22, GNL1, SYNC, ROCK2, PRKCA, TMEM47, FMO2, SMPDL3B, SLC16A7, TP53INP1, PCSK6, SYTL4, FZD4, RBFOX3, AKAP19, RPL12, TP53, FHOD3, FBXO2, CXADR, PLCD4, TIMP3, PPIB, PPM1E, NOTCH1, ZFTA, PGR, MAP6, NEDD4L, ARHGEF40, PDGFC, ADGRG6, CPNE2, KIF26B, AHNAK2, LRRC59, CYP3A5, ZDHHC21, GLIS3, IL16, CRYAB, SNRPF, NRXN3, SYNPO, ADSL, RRM2, SRSF6, ACSM3, CECR2, SLIT3, OCLN, RAB37, NPEPPS, RIPOR2, SLC7A11, PCDH10, ANKRD16, SCPEP1, KCNN3, IFITM3, LARGE1, TIMP2, PATZ1, EDNRB, TBX5, OGT, FEV, C14orf132, F2R, ANGPTL1, NDRG4, MYLK, HHIPL1, ZNF532, ANO4, FSTL3, NSUN7, HECTD4, TMEM45B, TTC28, TRIP6, CBX6, PTPRJ, TSLP, TXN, ARFIP2, FHL5, AIF1L, BBX, FYCO1, SPIN4, KITLG, AOPEP, NMUR1, USP11, MAGI2, NAB1, TBX2, RASA3, IP6K3, PHOSPHO2, PRELID3B, MYSM1, CNN1, VDAC1, PCGF3, MAP1A, ALDH1A2, PYGM, LMOD1, KIAA1549, ADAMTS5, GANAB, ETS2, GNG7, ATP5MC2, NTN4, ZNF217, IARS2, TOX3, ANKRD13A, GNB5, HNRNPL, ADCY3, SLC33A1, CCT3, PHF8, ACKR3, CMYA5, SELENOI, IMPA2, FAM81A, HMGCLL1, ENTPD3, CAP2, ZDHHC23, RANBP2, KCTD3, RPL8, EMID1, CCDC8, STAT4, BMERB1, SEMA5A, SYNM, CSGALNACT1, SSBP2, FAM53C, SIX1, RNF24, FMO5, CLDN12, NID2, EIF2S3, ENTPD1, CDC42EP3, MAMDC2, ARVCF, REXO2, TMEM138, SRPRB, SBK1, P4HB, PLLP, EHBP1L1, MAP3K9, VSIR, SEL1L3, BAIAP3, NCAM1, RSL1D1, P4HA2, GFPT1, PPP1R14A, ZNF660, MCTP2, MYBL1, H2BC12, ZNF75D, TACC1, CPED1, SCUBE3, MLPH, OPTN, ITPR2, ACVRL1, ZNF185, HVCN1, CD82, STX19, GNAO1, GNMT, FCHSD2, NPY, CKM, PER1, PER3, SSR2, EHD2, WSB2, TIMP1, RIMS4, GNAI1, TINAGL1, FER, STARD4, PYCARD, ETNK2, GLIS1, PPP1R12A, EML2, APMAP, VLDLR, ZSCAN18, PLEKHH2, ZFP36L2, MBNL1, TAGLN2, OSR1, MTSS2, RBL1, SLC35E1, RPL14, TRNT1, TMEM87B, RPL23, MAPK7, SAMD9L, SERINC1, ZBTB18, VCL, GIPC3, FBXL2, RNF122, LRRC1, TNFAIP3, FOLH1, RALGAPB, GPR161, CDC42EP4, SLC6A16, FOXO1, KANK1, SAMD13, YIPF1, EIF3I, DAAM2, SIK3, LRBA, ATP2B4, CORO1C, TARBP1, GMCL1, FBXO25, HDHD5, CCDC88A, BACH1, VPS26B, FILIP1, TMEM26, TPSAB1, ID1, RPL28, ZNF697, CA12, SH3RF1, TFDP1, NT5E, SPINT1, ANO1, CALCOCO1, TRIM29, ARHGAP25, EIF4E3, SEMA3B, ELOVL5, ST6GALNAC4, TGFB2, SORBS1, OR51E2, MB, GPR173, DAPK3, DLX1, MAL2, IFNGR2, COL6A2, ARHGAP32, LARP4B, ITM2C, FRK, PUS7, IGFBP4, FAS, TMEFF2, KLHL13, GFOD1, ITPKC, BACH2, ZNF419, ARHGAP9, DES, FLNA, GATA6, NAA35, TAF6, SIN3B, CSRNP3, TBX4, RAB3IP, TNFRSF1B, NUCB2, NLGN2, FLVCR1, PTGR2, WDR91, CCND2, TRNP1, LAYN, CASQ2, BCL9, NOB1, USP3, SMG6, PLA2G4A, CDC50B, CORO6, RAP1GAP2, ACVR2B, ABCC9, KRT23, ANGPTL2, DUSP19, FZD1, ZNF587B, FAM107A, GCNT2, ASB5, ACOX2, POLR3E, GYPC, TMEM45A, RGL2, SERINC5, RHPN2, MEIS1, PAIP2B, PHACTR2, IL17RE, ARMH4, PDLIM1, NAALADL2, NRG1, SPART, PRNP, SLC26A2, TMEM87A, PTPRU, COPG1, NRG2, TMEM37, LRATD2, LRPPRC, DDAH1, SPECC1, SPIRE2, TSPAN13, ANG, TLN1, SYNGR1, TOR1AIP1, TBC1D2B, COQ8B, KIAA1614, CSPG4, ZBTB4, CFL2, CAPRIN1, S100A6, EFHD1, THEMIS, ONECUT2, MYO7A, RAMP2, RARB, PIGM, EDNRA, CHLSN, SORCS2, TNS1, TWSG1, ZFAND4, TENT5B, VCAM1, MYOCD, CPA3, IFRD2, GOLGA4, MAL, OSTC, RIPK2, ABCC3, MSRB3, ZEB2, HSPD1, TMEM200B, SMOC2, PPP1R9A, ITGB8, ATP2C1, PDGFRA, GAS6, KCTD14, CAMK1D, CERCAM, HSPB6, AKR1C3, FXYD6, TLCD4, PTGDS, ALDH3B2, ANKRD35, CLIP3, WNT2, FOXC1, SMIM22, CERS2, PLA1A, KIAA0513, FOXJ2, LSAMP, ARHGEF17, MRPL3, MME, CES1, TMTC4, YAP1, ACTN1, LRRFIP1, NLRP1, NRP2, RBM47, LRCH2, RPS6KA1, TAOK3, JPH2, KRT18, DTWD2, C9orf152, PPAT, BTK, EFNB1, MPZL1, CRYL1, PCOLCE2, PRICKLE2, CPXM1, COL4A6, NAB2, GPR153, KRT15, EZH1, EPHA2, HS3ST3A1, TJP1, ENC1, SFMBT2, RBP1, LRP4, GATC, LGALS3, PRR36, GRK5, ACSL5, PLCD3, HACD4, CNTFR, SH3YL1, DHCR24, ZNF432, SV2C, MAP4K3, LPIN1, FHL2, PLS3, RABGGTB, HIGD1A, SCAND3, ZEB1, PRRT2, FAM174B, BEX4, SRL, GSTM3, CLIC4, PTAFR, ARHGAP1, VIM, BRI3BP, EPHA10, ZNF506, PRELP, BCL11B, ZYX, SLC16A3, FMO4, PCDH18, CCT6A, JPT2, PDLIM4, TMEM97, ANK2, PRMT2, RNF43, COL7A1, PEX10, PCDH7, CPAMD8, UNC5B, GOLM1, TPM1, ARHGEF6, MANEAL, GALNT7, ZNF469, ENTPD7, ENTPD6, JAK2, TMEM108, ZNF536, BARX2, LRP11, PSME4, SYNE3, CEP83, PPFIBP2, TESMIN, DSTN, HOMER2, LFNG, GLIS2, EMP3, BIK, ARFGEF3, FOSL2, MCCC2, ZBTB24, CCT8, SYT11, GOLPH3L, SOX4, PFKFB2, ARSD, NYNRIN, RACK1, MAML3, ITIH5, RGS12, MAML2, ZNF841, STK33, PDE9A, BHMT2, LPP, CPNE5, ADGRB3, UBE2J1, ZFP69B, IER3, ZNF853, SDC3, PLXNA2, RBFOX2, S1PR3, PACC1, PRSS23, CGREF1, GGT7, NDN, RAI2, DCAF6, SEPTIN3, PHF1, FBXO31, OLA1, EIF2A, SRPRA, STT3A, ATP11A, ECPAS, SLFN13, CYSTM1, PPM1F, ZNF33B, PPARGC1A, DNAH8, SLC25A10, PABPC1L2B, MOSPD3, PSAT1, TFB2M, LOX, S100A16, EEF2, PRPSAP1, ZNF614, AMMECR1, ABCG1, VPS13A, ID4, GPR132, TUT7, FBXO17, CORO2A, AQP1, L3MBTL4, TMT1A, PALD1, DCAF7, PDLIM7, CTSW, FNBP1L, ITM2A, SAMD4A, LYPLA1, ADSS1, KIAA0319L, ZBTB47, EMCN, PIK3R1, ARHGAP8, ADGRL2, SGCB, GFOD2, RECQL, HNRNPAB, SEC23B, SIRPA, ADAMTSL4, FGF7, GSTM5, CYTIP, PMM2, LTBP3, TMEM100, POMGNT2, ZNF587, ALG8, CENPN, MAPK6, CPVL, NR3C2, XAF1, ULK3, PNPO, CLMP, SULF2, NINJ1, GSTP1, TRPS1, MYL9, RAB17, SDK1, LDAH, PPP1R1B, MYO6, PLSCR4, FOXF2, APBB1, DOP1A, TINCR, ZDHHC14, RAP1GAP, TMEM43, TCEAL4, GLDN, CREB3L4, NIPAL3, EPHA7, CBX7, SLC39A9, ISYNA1, APCDD1, ARHGAP20, MDH2, LIMS2, CRISPLD2, TAGAP, TRIM3, ZC3H12A, TRAF4, DNAJC10, CEP85L, SMARCC1, COPB2, DIXDC1, EPN3, JPH4, PRDM5, TSHZ3, PBXIP1, ADCYAP1R1, SLC35A3, CHML, NOLC1, KCNJ15, CCDC112, OAZ3, ZNF628, TP53INP2, TMEM132C, CLCA2, CD59, CALM3, OTUB2, SEMA6D, FBLN2, KCNT2, NECTIN2, RGS22, MVB12B, RCBTB2, LDHB, STXBP5L, BMAL2, AKAP12, KCNK3, ST14, RPL23A, MYL6, NLGN3, ICA1, SAMD12, CAVIN2, EIF4EBP1, CXCL14, MX1, PGF, HPN, PDE1C, MAMLD1, MSL1, WFDC2, SLC25A21, COL4A2, STEAP1, YWHAE, BTBD19, LYST, ZNRF2, HEBP2, EIF3M, CHGB, FBXO30, ATP8A1, KANK4, S100A9, NMI, ARHGAP18, PTGER2, ALDH3A2, PDK2, ARL15, TSPAN18, PHLDB1, GNG2, NXPE3, ZNF626, PTPRZ1, VAV3, AHCY, DGKH, TMEM268, PDP1, ITSN1, THOC2, PDE5A, MYL6B, SLC35F5, SMYD3, E2F5, ITGA3, SRPK1, YPEL1, ST8SIA1, IFI16, BEND5, PTPRT, HAAO, DYSF, CPT1C, CALHM2, ATP1B1, ROBO2, ADAM33, OGN, DIP2B, FRYL, MOCOS, RNF112, EPB41, B3GALT2, ZNF121, DDB2, FAT2, SECISBP2L, PLEKHO2, EIF3D, ANP32E, DUOX1, TLK1, TEF, CALM1, GATA5, NCOA7, MKI67, RAB3D, FNDC5, CRISP3, STARD9, RND3, ECI2, COL4A3, GGCT, FLRT2, CRYBG1, ADAMTS4, COL28A1, FAM43A, GLI2, ALDH1L2, SLC35F6, BEND3, ADAMTS1, WSCD2, KLF12, SEC23A, SRPX, PHKA1, ARFGAP3, CCDC69, HIF3A, KIF9, TNIK, ATRNL1, STK26, MS4A8, ARHGEF25, SFTPA2, LEF1, SLC37A1, NFASC, NOS1, MR1, MMP14, RAB3B, RTL8C, TSPAN1, MANSC1, ANKRD28, SLC4A3, ARHGAP12, RPL6, PRDM8, NME4, MATN2, PDIA4, PPP1R12B, CAAP1, PTGIS, ARL4C, G3BP2, EDEM3, RAB11A, SGCA, ARMCX4, SLC41A1, LCAT, ID3, KLHL5, MAN1B1, GPER1, MRPL42, ACTA2, HMCN2, CNRIP1, TRIB1, SORBS3, CSF1R, EXT1, CHST9, CASKIN2, FGL2, MYRIP, SACK1H, CLTC, ZNF655, GDI2, CDC42SE1, FAM227A, SAMD1, CDK19, PRDM6, FGF10, ME1, SERPING1, CNOT6, SLC38A5, YBEY, RRAS, MRPL17, PLCD1, MCF2L, STOM, APOBEC3G, RARG, RIMS3, NID1, PPM1L, TTC7A, GCNT1, ECRG4, RASL12, DPYD, TLE1, ADH1B, GNE, RGS10, SLC13A3, ADCY2, BMP5, ZNF3, ITPK1, HLA-DPA1, FASN, DPAGT1, DUOX2, ERVMER34-1, UNC5C, PGM3, EHD1, THSD7B, MDGA1, H2BC15, PENK, RFTN1, OGFRL1, PRKG2, MKX, ACTB, ACER3, HK2, JAG2, STAP2, TMC5, FKBP7, PDIA3, RPS15, SLC25A42, SYPL2, RPS24, COL4A5, FAM222A, SLC19A1, SCN7A, S1PR2, GPX2, NACC2, HSPA12B, IFFO1, SAPCD2, ERBB3, EOGT, PIEZO2, COPZ2, TMEM181, SSX2IP, PCDH9, CCDC80, NEK6, PEAK1, COX7A1, FAIM2, SOCS1, BTN3A2, NSUN2, PREX2, PITPNC1, SYNJ2, GPM6B, EFL1, SAMD9, NCS1, FAM234B, LRRN1, MYO1E, CAPG, C1QTNF7, WASF3, GNAI2, H2AC25, SPARC, CCDC7, CSRP1, IRAG1, IFIT5, FOXA1, DOP1B, IGSF1, STK36, DNAH14, APOL1, MGST2, KCNC2, TAGLN, ZSCAN16, RNF157, ADAMTS10, PLEKHA2, RBMS1, GALNT17, MARVELD2, TOP2A, NALF2, FOXQ1, PODN, EMILIN1, MPC2, RAB12, CPQ, QPRT, NIPSNAP3B, HLA-DPB1, HLF, ALDH18A1, PDPN, CUX2, CTNND2, MPZL2, LARP1, WNT4, STUM, KIF16B, IFI27L2, ATP8A2, KCNAB1, KCNK5, FERMT2, LCORL, CTSB, ROR2, MAF, SOX7, ERGIC1, DNAJC18, LMBRD1, QSOX2, HOXD10, DENND5A, SNX22, BYSL, TMED4, SEC16A, SMOC1, C4orf33, ARL4A, AP1AR, FAM117B, KRT14, HLA-DMB, SEMA3D, YES1, HDAC1, MARCKSL1, ADRA1D, DGKD, IGFBP3, ARL10, EPHA3, ZNF711, PRR15L, PLEKHS1, GASK1B, FBXL8, SNCG, MLEC, PLEKHO1, CYTH3, PCDHGA4, SEC61G, LDLRAD3, FOXF1, ARK2C, C12orf75, CCK, SERPINB1, SS18L1, FEZ1, KCNJ8, TMBIM1, NCSTN, TSC22D3, CERS4, FAM222B, DST, GAS1, BIN1, KLF8, PLAU, AFAP1L2, CCDC136, COL17A1, CANT1, DECR2, FRRS1L, ARHGEF9, CYP27A1, PYCR1, MICU3, ZNF24, IGF2R, SLC43A1, SAMHD1, JCAD, HIPK3, SMIM10L2A, ACSS3, TMED3, SERPINA5, ADCY5, RCAN2, CHD1L, SEC14L6, NCKAP5L, TC2N, EPB41L5, TRIM35, NRK, PLEKHA7, UGDH, SLC16A14, ZNF540, PHF19, GFUS, ARHGAP28, EIF2AK1, ACACB, PLP2, ANK3, FARP2, LMAN1, DACT3, TMEM33, POU2AF3, DPYS, NFXL1, OLFML1, CBLC, RBMS2, SMIM31, C2orf72, SPRED1, CFD, NR2F1, PLEKHH1, ROBO1, PKP1, RPL18, AGR3, ACSS1, PAK3, COL9A1, FAM13B, HMGXB4, TBL2, AKR1B1, MARVELD1, LINGO1, PDLIM5, CTSK, BCAM, MT1X, YWHAH, CHST2, FAT3, GRAMD1A, SPTLC3, TMSB15A, ESRP2, ACSF2, CPA6, TMEM71, PKIG, LAMB1, RERE, HMG20A, SRF, C1QTNF1, CPSF3, ATP6V0E2, GCDH, SFRP4, LPAR6, SBSPON, DDOST, PRKAR2B, PRIMA1, USP2, CEMIP2, LAPTM4B, TPST1, GALNT1, HS2ST1, ETV5, AFF1, MYORG, PLAC9, WFDC1, RBM15, FRZB, SPRY2, GPC1, TUBA1A, SHMT2, SIX4, FGFR1, ANXA6, PCDHGA7, UBFD1, SEH1L, CSF1, TALDO1, NEFH, NETO2, ZNF577, RCC1, TMEM35A, PTGS1, PIK3CD, ANTXR2, NTRK3, KIF21A, C1S, IL32, STK32A, NDNF, TMEM178A, NACA, PAFAH1B3, NAP1L5, SLC25A39, DCN, FBLIM1, SNX7, HOXB13, ZNF423, FBP1, RHPN1, RPLP0, BAZ1A, ARHGAP29, COL9A2, COL13A1, MGST3, ZNF154, BCOR, TGFB3, RFK, TLCD1, FABP3, ARAP3, GPX3, RGS7BP, XPOT, CTIF, PDZRN4, MSANTD4, SLC6A6, MYADM, RPL7L1, C1R, CAMKK2, CAV1, SLC9A7, SERBP1, SH3PXD2B, TOM1L1, TMEM132B, MYOM2, HACD2, DMXL2, MPPED2, SLC44A4, SAMD5, PKD2, PIP5K1C, TTC38, GLI3, CHN1, TRPV6, WDR45B, CD207, MPP3, RORA, PTP4A3, KCNH2, UGGT1, GPM6A, CAVIN1, WIF1, FAM161B, C11orf96, ZMYND8, LHFPL2, MMP2, SCN5A, ESRP1, NAALAD2, DPY19L3, STON2, RPL36, CLIP4, CCDC6, SMTN, TENM3, MVP, UPP1, STK38, PIKFYVE, SHLD2, SVIP, LAD1, XYLB, TGFBR2, PDE7B, KCNH8, MAST4, RPS2, MTX2, ZNF737, EFNA5, GCFC2, RPS6KC1, ARHGEF2, LYVE1, HOXD13, ATP6AP1, TRIM59, MANF, GALNS, DLC1, GDPD1, AFF2, LTAP1, FAM91A1, RUSC2, SLC18A2, HECW1, HSPA8, NFATC2, AMACR, CERK, CDKN1C, TXNL4A, PLPP3, ATP1A2, CHKA, RGL1, DNASE2B, TP63, CRIM1, SMG5, WWOX, ZDHHC9, DLEC1, KY, CD40, ADGRL3, WDR47, STARD5, TENT5C, STX6, SYNGR2, NTNG2, GABRB3, SVIL, APLF, SLC38A11, SCUBE1, PAK1, NT5C, ABCC4, SRP72, DNM3, PPM1H, BMPER, EYA1, HLTF, AMPD3, CHRM3, KCNS3, SERPINE2, PHYHIPL, TRAP1, GALNT13, BRSK2, CD248, TLR2, SLITRK6, CLU, NDRG2, SMARCD3, SMIM10, PTN, CENPO, RPLP2, TUBB6, PPP3CA, DZIP1, CLDN3, HSD17B11, PLAGL1, SIPA1L3, BDH2, CARD6, PCDHGB1, MEF2C, TBC1D1, SLC30A9, WARS2, BTN3A1, FBXL7, ATP7B, ZNF483, LAMB3, EFEMP1, ALDH2, MAP1B, SNAI2, CAPZB, KCNE3, RECK, CCNG2, TRHDE, SLC2A4, LAPTM4A, HPS1, RGS17, IQGAP1, HNRNPR, VSTM4, CHRD, PLA2G7, NOL4L, EPS8, SLC25A4, SLC25A6, COMP, PDK4, LZTS3, SLC30A7, GPR160, RIMKLA, DPT, CACNA1C, PLIN4, TACR2, TCEAL2, RAB11FIP1, IGF2, NR3C1, ITGA2, SACK1B, DENND2B, ARL6IP1, SLC20A2, AGTR1, MARS2, KDELR2, LDB3, NAALADL1, TRPM4, SPARCL1, IL4R, DENND2A, PRF1, FAM171A1, CCNB1, DSC2, IRX2, HSD17B4, EMILIN3, FYN, ZKSCAN1, RNF32, SMPD3, ZNF792, VWA5A, PPP1R18, TMEM184A, NOTCH4, NEXN, SLC12A4, SYDE1, SLCO3A1, ITGA6, IMPDH2, TM7SF3, WWP2, SELENOM, CCDC107, FNBP1, TRIB3, ADAMTS15, CDH2, SERPINB5, PIAS2, SERP1, CD81, GJA1, FNIP2, INTS5, MALL, MLC1, RPL19, E2F3, RPL37A, CNN3, ATP6V1G1, SUV39H2, GRIN3A, UTRN, BCL7C, PM20D2, RNF39, TBL1X, PELI3, AOX1, PRICKLE1, SLC30A5, STAC, POU2AF1, ADRA1A, MICU2, INSIG1, CCDC3, HSPB1, LGALS1, S100A4, NT5DC2, DUSP3, BTG1, CALD1, ENO3, INAVA, ERG, EIF2AK4, SLFN11, FZD5, PDE4A, RPN2, BTG3, TMEM123, TMEM237, EEF2K, HSPB8, SEMA3A, INSYN1, EPB41L4B, BICD1, MAPK3, RBM38, ERC1, GSTM2, BTBD3, FAT1, B4GALNT1, INKA2, AKR1A1, TTLL12, KANK2, SCARA5, PHLDA1, KLHDC1, NET1, H2BC4, ADGRD1, ATP1B2, OLFML3, PHF14, ATP11B, KCNQ5, ACAA2, ENTR1, TMTC2, EPB41L2, AHR, FLNC, UBE2QL1, MMP16, SCRN1, KCNMB1, CMTM4, MASP1, PSRC1, FCGRT, MYC, MICALL1, NDP, PTPRN2, ACP3, TVP23A, SEL1L, CS, LLGL2, LCLAT1, RAB23, SHANK2, RHOBTB2, MYB, PRAC1, PXDN, ZNF22, GK5, GRAMD4, GUCY1A1, COBLL1, RFFL, NSF, OVOL1, GNAZ, ALDH1A3, NRDC, GTF3C1, EMB, SND1, GJB1, HBB, CCND1, RAC2, PEX7, RPL3, MBOAT2, LAMA4, TMEM273, DMPK, AADAT, KIF13B, GRHL2, HDLBP, FMN1, TSPYL2, NARS2, BEST1, FGD5, SEMA6A, TRERF1, RBPMS2, SLC27A3, MARCHF8, ADAM9, ZDHHC18, TEAD1, SYAP1, BST2, DOCK3, HK1, ASPA, CELSR3, PRSS8, GGT1, GPRC5B, FAT4, PCDHGA5, CCDC125, INF2, HBEGF, BMPR1B, PMP22, PPP1R3C, F5, WNK2, MAOB, PTEN, INTS8, ZNF516, HLCS, DHTKD1, LRRIQ1, PRPH2, ABO, BTN2A1, MYEF2, QKI, WDR43, F10, GMNN, MAP7D1, RASEF, SLC27A4, KCNG1, MAP7D3, HSP90B1, ZNF814, EPHB1, ECM1, STEAP4, LETMD1, MAN1A1, STK39, GEM, EDN3, PRDM11, CRTC3, IFT70B, TUB, ODC1, KNDC1, ADAM22, OSR2, ADGRA2, DDR2, IL11RA, CDS2, PODXL2, ECM2, IQANK1, CCDC178, SEMA3E, NCMAP, ATXN7L3B, IVD, TANC2, EBF1, SMAD3, WIPF3, MELTF, CD276, MICAL2, PTRHD1, PGAP1, REPS2, RAVER2, GPC6, NCEH1, PTPN21, CAB39L, PPP1R14B, SPOCK3, PITX1, PABPC1, CRACR2B, RAB31, C8orf88, PHGDH, TNS2, ITGA8, DDIT4L, PRKG1, GLYATL1, NPM1, MIOS, CRTAP, LSR, PPIA, ARHGEF38, TMEM109, LMO4, PAPLN, LTBP4, TMEM167A, RASSF7, TMEM161A, CEP68, PRKCB, COL4A4, TRPC4, UBA7, KCNN2, HADHB, RBMS3, DIP2A, DSE, CAV2, NFATC4, SMCO4, CCT2, INPP5D, CYGB, ORC5, POLD2, EDIL3, SLC25A15, FGF2, NLN, ACSL3, ZNF233, SLMAP, PRRX2, TRO, TRPM8, WIPF1, ACSL4, EFS, APOBEC3C, ARHGAP10, KSR1, GTF3C6, THBS4, KIAA1755, IRAK3, GFRA1, CBX3, NKAIN1, MRAS, PABPC4, AGPAT3, PLD1, MAP3K20, ACSM1, LUZP2, ZNF667, CBR4, UTP15, NUMBL, NUP58, SPOCK1, THSD4, COL6A3, PTPN14, ECT2, LDHA, HOOK1, ZNF350, AGFG2, YPEL2, SPG21, SLC2A5, EI24, GDF15, ADGRF5, OGDHL, PHLDA3, FGFRL1, IGF2BP2, B3GAT1, COL27A1, C3orf70, IL33, TTYH2, LMO3, ZMAT3, OBSCN, CMTM6, CGN, PWWP2B, GASK1A, TMED2, RASSF2, ADCY6, HLA-E, PRTFDC1, DAPK1, SWSAP1, NPY4R, KATNAL1, RPL4, NEK5, SLC5A8, SLC43A3, ZFP36L1, RASD2, APOL6, TCP1, NFE2L1, WWC1, ASB2, COL6A1, CLDN11, NRN1, MSRB2, C17orf67, DNAH5, MOB3C, APEX1, TENM1, MKRN1, CD74, IGFBP6, RHOB, YWHAQ, EIF4B, SHROOM4, HSD11B1, SLC7A1, GHR, FBLN1, MFAP4, BEND4, CDKN1A, SLC12A8, ZNF605, SNPH, CPNE7, DUSP18, APOBEC3D, SLC39A6, TRIM27, FILIP1L, HEPH, SH3BGRL, IRX5, CDIP1, HOXC6, TNFAIP2, NUDT10, GALNT3, PBX1, GAB3, SMARCD2, AJUBA, HYCC1, RBPMS, NCKAP1L, LGR6, TBC1D30, CDIN1, EML4, TET3, USP33, MUC2, ANO6, ITGA5, ARMCX1, DENR, PGRMC1, CPNE4, GMDS, OSBPL6, FZD7, RYR1, LRRK2, BNC2, TTC3, AOC3, RPS18, PNMA2, KCNIP3, COL14A1, SLC10A7, PGM5, COL16A1, LRRC17, ST3GAL1, FLI1, SLC14A1, WASHC2A, RPL18A, ITGA7, VSNL1, MBP, DTD2, ACTG2, CHST3, EGFLAM, DDI2, EYA4, ALAD, RORC, ENTPD5, ITGB4, CMIP, CFH, ZNF146, GAS7, TTC39A, NINL, FGD6, CLVS2, RGS2, PRRC1, SATB2, INMT, LRRC7, ERN1, RCC2, RHOQ, TBC1D22A, LYNX1, ARRB1, LIMS1, GUSB, RSPH1, MAPT, NLGN1, KCNJ3, CAMK1G, H2BC5, JAZF1, SPATA6, ITPR3, MAP7, ACBD5, NRM, PARVA, MRC2, TPD52, OR51E1, CBFB, B3GNT9, SLC25A5, ZNF664, BMP1, TMC4, RALGAPA2, KIF5C, MTSS1, AQP3, GREM2, NAV2, CYBA, KANSL1L, STIL, VXN, MOB3B, TRAF5, FGFR2, RNF180, ITGA1, KDM1B, MTURN, TMEM158, LPAR1, SH3PXD2A, JAM3, HRC, PUDP, SLC2A9, EBF2, EFHC2, PDE1B, TGFB1I1, MAPKBP1, FAM229B, FAM120A, PLK2, COX16, DDX21, PDXDC1, SYNPO2, ENTREP1, PLA2G12A, RAB9B, PEG3, TMEM178B, RPS7, ANGPT1, SYNJ2BP, RXRA, SPCS3, KCNMA1, ASRGL1, ZNF260, STAMBPL1, BCLAF3, AFDN, KLHL29, TIMCC, AMT
Column: oncotarget-08-32990-s003.xlsx-common_tcga_us_full-ensemble_id
Caption: found to be common for TCGA and Russian Federation data obtained in this study (**Supplementary Table 2**)

Paper: PMC5464844 (part 1 of 3)
